Source: Rummagene, which extracts columns of genes from supplementary tables. Genes are given as human symbols even where the study used another organism, and not in the table's order.

Genes (801): PDLIM1 IL15RA PDK3 TGFB3 CAMKK1 DOCK5 WWTR1 MAPK1 AQP1 FBN1 STC1 CEACAM1 MC4R KIF20B ENSA EIF2AK3 OSTF1 FAT3 ATP1A3 H2AC16 MAP2K6 RPL27A GNA14 PLIN3 EZH2 IDH2 B3GALNT1 HINT1 CAV1 PPP1R3C EXOC6 NEDD9 LOX AMPD2 MYC F2RL2 COX11 ANK2 GJA1 PPAT DNER IRAK4 RFX3 MGMT VCAM1 TM4SF18 TRAP1 IL5RA TSFM PKDCC CASP4 YWHAZ TRA2A NDUFB3 ZC3H11A MAP2K4 MOAP1 IFI16 GADD45A ABLIM1 IFNG GFRA1 ZNF365 THY1 BCAS1 FOXF1 WWOX CYP4F2 ZFX MAP4 NRGN PPARA POGLUT2 VDR DNAJA1 IGFBP5 RASSF4 TNFAIP3 PRP4K FOS TAPBPL ARG2 NMU PPIL2 ZNF296 H2AX SLC22A1 TENM4 EPB41L4B GAPDH MAGI2 PDZD8 IL18 CASP1 EDNRB SRP72 HTRA3 DPP4 ZNF229 SELENBP1 BCL2L2 EIF2AK4 SMAD4 MSH6 PPM1H ADGRF4 RPP25 MCM6 MTUS1 PIP4K2A COX4I1 DCK TNF PSEN2 CD63 MEF2C RBP2 FZD2 SECTM1 IL1R1 USP3 PSRC1 SPATA17 BBS12 CXCL3 TMSB10 FOLR1 HADHA INPP5F DDC TIGD7 FGF9 FRMPD4 CDK2AP2 BCL11A TRAIP NOTCH1 CLCA2 CST9L MCTP1 PCDH9 OSBPL8 HSPA1B UGDH HERPUD1 UGT1A3 SULF1 SCIN IRS2 ATF7 KRT14 MMP3 THBD PLCL2 PAPSS2 IGF2 ANXA2 TMPO MPG PRODH OCIAD2 PRDX6 ALDH1A3 SGCD AARS1 PLCE1 LMNA N4BP2 MTRF1 H2AC25 FASLG ZNF654 UGT1A8 OPTN POLA1 AKT1 CCL11 CSAG3 BAMBI AKAP12 CORO1A TOX2 ATP2B4 CD70 IL1B CLK1 GTPBP1 TPM2 ZNF331 PPFIBP1 NAMPT DST HAL HNRNPA3 FLCN LOXL4 ETV4 VIM KIF14 CD6 FBXL3 RASSF8 FST CTNND2 GSPT1 ITGA7 NTHL1 PKP3 EGFR CCDC77 ENOX1 EGLN1 HNRNPU LRRC17 IGFBP6 PIN1 EMILIN2 CCDC69 ACP3 RGS2 FTL NMB HSPA8 PDGFRA PARP1 EPHB6 HSP90B1 PGM2L1 OR6T1 SHC1 AGMAT DCC MCUB GLMN WDR37 KRT15 ATP13A3 CTSV ZNF177 ICAM2 GK EPHB3 NEO1 SEPTIN6 ALX4 TLCD3A GRIK2 KRABD4 KCNJ15 MAP2K3 THSD4 CALCA PHC3 MERTK ZNF436 DPYSL5 GLCE SLC3A1 FOXO1 STXBP5 NCOA3 HELLS MIA2 RCOR2 MXD3 MAGEA10 SCRG1 COL14A1 TPR PLEKHB1 PIM2 FAS RPRD1A NLGN1 ATP10D CGNL1 SLC35G2 ITPRID2 MRPS6 CCDC3 RB1 CDC40 AGFG1 UGT1A5 EPRS1 NF1 BBC3 POU3F2 RPL38 SOD1 MDK GFAP PTX3 IL1RN ACSS1 SH3BGR ABL1 GSTP1 MAPRE2 NT5E TLR3 HEY1 MGAT4A CXCR1 HSPA1A PARD3 THBS4 TKTL1 TRB CREM PTGIR JAM3 SLC4A8 AGGF1 IDH1 MCCC2 MLH1 GPM6B DIAPH2 FANCF LDAF1 TMEM50B CBS SLC5A3 DHX57 IRF1 FRMD6 LGR4 SFPQ SLC38A1 AGR3 ATXN10 PRKDC IGFBP3 MMP9 FOSL2 BAG1 CARS1 CELF2 SMARCA2 MAF ZNF638 CNR1 VPS26A TRIM22 CALCB NCKAP5 RAP2A SLC35F1 DNAJC12 CKB SOX2 DAPP1 ASNS PTPRCAP CTPS2 COX6C KCNJ2 SULF2 HSPA5 G3BP2 ARSJ GREM1 CXCL2 PLAC8 ZMYND10 PPP1R15A KIT CSAG2 PRRT1 AFF3 TNFRSF9 UGT1A1 SCNN1A MANF NPM1 PRRG4 ASTN2 NLRP1 HLA-DRB1 PTGR2 LPAR1 MARCKSL1 DENND4A PF4 PCDH7 BRAP UBE2QL1 LIN28B CBLN2 UGT1A4 AREG TTLL7 PAFAH1B1 DBNDD1 CAMK2D RNF213 TRAPPC10 HLA-C KLHL13 PRODH2 PCMT1 IFNB1 ANGPT2 ZNF404 SIKE1 GSS KLK11 EML1 PDE7A DUSP5 DHX9 SLC7A11 SKP1 DNAJB9 ELL LAMB1 RAB2A LRRC34 PPM1E BEX1 APOE MAPK14 TJP2 CALCRL RCAN2 ZNF239 TMTC4 GPR68 G0S2 GET1 WDR72 CHN1 COL11A1 CCN2 MEIS1 EGR1 TMTC3 CPS1 ARL6 XRCC5 AP1S2 FMNL2 LHFPL2 SERPINB2 COL13A1 PCBD1 ACSL1 INCENP RBFOX2 SERPINB1 MYCBP2 GSTZ1 SULT1C2 GPX3 PHTF2 COL1A2 PRRC2C USP30 APAF1 FBLN5 RNGTT ATF2 GDF15 SENP5 FARP1 VEGFA DNAAF11 TMEM185B BCAT1 CDA HSD17B6 MAGEE1 CAPS RAD54B SORL1 ANGPT1 NFATC2 CDKN2A IL13RA2 HOMER1 PHF11 BDKRB1 TP53 BEX2 RYBP NFKB1 TXNIP LETM2 YEATS4 RRAGB E2F1 SYDE2 ZNF674 FSD1 CEP43 QPRT COL4A1 TLX1 TFRC HPD DUSP3 PBX4 RGL1 IFT57 BCL2 AZGP1 VAT1L GLI3 DNAJC6 TOP2A CXCL8 IGFBP2 ECD HRK RAD51AP1 SLC40A1 SERPINF1 CHEK2 PRDX1 DARS1 PTEN TXN MSH2 FOXP1 SYT11 SULT1A1 PSAT1 FUZ MATR3 EPHA3 ID1 CEBPB HMGXB4 UGT1A9 COX6A1 TFPI2 IDS ASS1 ANP32E CLK2 ANO4 LONRF2 LAPTM4B ST3GAL2 ACTN4 NOG RPS11 LEF1 CCRL2 TPD52L1 WARS1 GIGYF2 PPP2CA HYOU1 CYLD CAB39L LGALS1 PDLIM5 GPM6A PLPPR4 KIF3A TNFRSF25 TRIB3 SELENOP COL3A1 ATP6V0E2 MXD1 TAS1R3 MBD5 ATM NES RPLP1 SALL2 VASN RNFT2 GSTO1 DDIT4 UBA6 ATRNL1 TSHR IL6ST UGT2B4 PDGFRB MUC15 S100B BCL3 HS3ST2 EXT1 CDKL3 TRIM38 MAT2A CYP17A1 DUSP1 MMP1 SNRPN NRIP3 FTH1 GOLGA8A GBP5 TAB3 CASP7 ENO3 FAM114A1 ELN MAL2 CCNF COL6A2 KIF15 CASP9 HSD17B11 SCYL2 PLAU GALNT5 NUP210 GAMT GFPT1 NR2F1 MEX3A ALDH3A2 IAPP PPP1R9A PDE5A SP100 MDC1 TCF4 RAP1GAP DNAJB11 BNC1 GATA4 FRAS1 SOX5 THAP6 KCNA1 RAC1 ARHGAP28 CD33 CYBRD1 SBSN PHGDH RPS21 PRRT2 MED26 ZPBP EPHB2 CTHRC1 CCN5 CAPN1 FAM133A WIPF2 PCBD2 PTPN18 NFIX NCOR2 CTNNA2 EXOC1 S100A2 AKT3 SUPT16H NOL3 CFAP53 UGT1A6 EIF4ENIF1 IGFBP7 CDKN1A KBTBD3 NAV2 LCP1 MALT1 MAFB MOB1A FEZ1 LUC7L SCARB1 PDE4DIP MLXIP GRB14 DIO1 BMPR1A PIH1D2 BCL2L11 MSI1 CRYM ACTR2 CENPF MAPRE3 MED14 PLD3 CYFIP2 ARHGEF4 PSPH DDIT3 AFF4 BIRC7 SLITRK6 ARHGAP24 RAD23A NCOR1 FANCB BEX4 DDX43 RHOA PRL BTBD3 PEG3 MYO9A ENPP2 ZNF354A MAOA COL4A6 ALDOA BICD1 TCF12 JAK1 DUSP12 SSX2IP ACACA SF3B1 H2AC6 MFAP4 PMS2 PIK3R3 ABAT PPP2R1A RPS20 TPM4 ABHD13 KIF20A UBE2D3 ACKR3 BMPR1B DLG1 NUP93 CTPS1 CNN1 SLC27A6 BUB1 SEC61B NHERF1 CD44 NR1H4 CD24 COX7B GNE HES1 DNAJB13 CHL1 HLA-B UGT1A7 PRR16 IFITM3 XBP1 TRAF3 HSPA6 DDIT4L HMOX1 GSTA4 CCDC91 TENT2 PLEKHG1 SLC12A2 RPGR PCSK1N MARK3 LIF ELL2 CHST15 ARHGEF10L CSAG1 DLX4 DNAJC15 KIF11 PLAAT3 PCYT1B SOX4 CALM2 DTNA PRKCI ANKRD29 GAB1 GALNT12 AFP MAP2K1 SDF2L1 E2F5 RIT1 RCAN3 FGF5 FGF10 UGT1A10 EIF5 CYP46A1 IL17RB GSTM3 TFAP2C RPS2 IRF9 SPAG16 GALNT18 PTK2 PHKB
Column: srep16830-s1.xls-Table_S1-Protein_Symbol
Caption: Supplementary Information

Paper: PMC4652178
